Paper: PMC13172357
Source: Rummagene, which extracts columns of genes from supplementary tables. Genes are given as human symbols even where the study used another organism, and not in the table's order.

Column: 41467_2026_72295_MOESM2_ESM.xlsx-Fig_1d_Competitive_NK192_PD-Gene_names
Genes (2342): ZFP36L1 SF3A1 RAB22A NAA40 COG2 THOC5 MLST8 POF1B HSDL2 GLG1 UPF1 NDUFA10 COG4 CBX5 MSH3 GSTK1 GEMIN4 CHTOP CEBPZ AP3S1 TOR1AIP1 PIP4P1 OASL ABHD3 ZNHIT2 RIPK2 ANO1 ALG5 RPL27 COPG1 NOP16 MAGEA4 GCAT RTKN INTS8 KHDRBS1 NUP62 CALR WDR6 USP9X DSP PTPRF TPM3 IL1A ATP5PB COX5A DNAJB11 C12orf43 THOC3 RPS3 ALS2CL ERAL1 EARS2 HSD17B4 LSM12 RANBP2 RPL10 ARFRP1 SLC37A4 CHURC1 MIOS SDSL NUDT21 CAPZA1 YTHDF3 RPS16 SPG11 TMED2 STT3A RBM39 ILK PPIL1 SEC23B SLC25A17 TCOF1 FKBP11 HSPA8 KIFC1 PSPC1 RPL30 GAPDH VPS4A SLC20A2 RFC4 SMARCA5 VEGFC SLC27A4 CDK7 ACOT11 FANCG LARS1 CSE1L PRKAA1 HNRNPK GTF2F1 ATP2B1 GNAI2 STK11IP FBL OCIAD2 ACSL3 LOXHD1 PRR5 MPRIP DNTTIP1 ZYX BDH1 MTX1 BUD13 ATP6V1A RIOK1 RUVBL2 RPS13 SLC35E1 VPS16 LRPPRC FAR1 UNC13D LRCH3 YTHDF2 SPCS3 OAS3 TPR MYO1E TMEM131 SGPP1 WFS1 WDR5 IPO9 SLC75A1 HNRNPDL WDFY1 OPA1 YWHAG PCCA XPO5 TBK1 TNFAIP2 HNRNPL CPSF6 TAB2 FA2H DDX23 UCKL1 CORO2A PARP12 DNAJA3 COG8 WDFY2 RTCB EIF5B MYCBP2 SLC25A25 TNK1 SLC29A1 UTP20 CSNK2B RHOT2 TM9SF3 GPI SLC16A7 SSR4 EDEM3 AIMP2 ABCB6 SRP9 BMS1 RRP9 PXMP2 FRYL ARHGAP32 SF3A3 CPSF7 WDR59 EPHX4 ACOX3 CHPF GPN1 SLC25A5 DDR1 SF3B4 EXOC4 MET DNA2 HERC2 EIF3B EIF3I NDUFA1 HSP90AB1 SLC39A9 NMNAT1 COG6 PTPN14 DDX18 SLC35F6 PGM2 IARS2 ARFGEF2 MMP14 DARS1 TMEM209 TLCD1 BSG UBAC2 EVI5L PLEC KIRREL1 TMEM184A TRIM15 EXOC5 NOC3L L2HGDH KRR1 DNAJA2 CSNK1D NCAPG2 SAFB2 RPL35A SFXN3 PPHLN1 SIK3 EIF4E2 RPS28 EFHD2 EEA1 MGST1 XDH BRAT1 NUBP2 PA2G4 SMU1 SKIL ZNF207 DDX1 MASTL SAMM50 CLINT1 NXF1 ABHD17C SENP3 AFG3L2 EFR3A CEP170 RBM17 ATAD1 SON COMMD4 PIGG RPS23 CTNNA1 TNIP1 PYCR1 VKORC1L1 NAP1L1 HSPA9 BZW2 FHL2 FANCA ATAD2 TRIM26 H1-4 BMPR1A PTDSS1 TRIM32 METTL13 PTBP3 SEC22B PRKAR1A FAT1 AGRN MAGT1 NUCLEOLIN COQ8B OSBPL8 CPSF1 FZD6 HNRNPH3 SRP72 ORC5 GTF3C4 SFN RMDN3 CARD10 MAP3K6 SAFB SMPD4 ST3GAL4 TIMM29 EHD2 COG5 PARS2 NUP54 ANKIB1 HIKESHI RFC2 STAU2 ITGB1 SLC25A32 TBC1D9B RBM28 PRRC2B RFC5 WDR18 NAGLU SF3B5 VAC14 CLTC PDHB UBR2 DHX8 FBLL1 USP10 MATR3 EXOSC9 ACOT8 DCXR TJP1 CDK1 GBA1 AGO3 NONO TTC13 TUBB8 LGALS3BP MED12 MCM3AP SNRPD2 SLC25A36 PSMD10 NOP56 UTP18 STARD3 UBE2I TK1 PARVA LEMD2 REXO4 RHOBTB3 DCD EIF2B5 NUP88 PTGES DAGLB LTN1 LAMA5 MTCH2 ZDHHC3 SRP68 TBL2 TMC4 NCAPD2 RPS24 RAB7A ASB6 BZW1 CLPTM1 SEC24B NF1 ADCK5 ECH1 SF3B2 XPO7 PHF6 MYL9 AAR2 SHMT2 EXOSC2 VAPB RAB38 GPAT4 GTPBP4 RPN2 ARGLU1 HPS6 RPL7A VARS1 KAT7 POLR2E CDKAL1 RPL36 INTS4 DHX33 DCAKD QSER1 AP1G2 AHSA1 POLB MAGED1 MAGEA9 ADAM10 LLPH ALG6 GYS1 ACTN1 DNMT1 TRIP6 DDB1 SLC35A2 TTI1 CCT3 VCP RAB28 CYFIP1 TMEM263 MMS22L DNAJC13 PHLDA1 AFG2B NEU1 GTF2H4 MCM7 APMAP NCAPD3 UFL1 RAB35 NRP2 DCAF7 ANXA1 ATP13A3 SLC35A3 TMEM43 HNRNPUL2 PPFIBP1 TTK NSUN4 TTC27 MIMS1 NSUN3 LARP1 FST ZNRD2 SLC25A33 ATP1B1 NDUFS5 NFXL1 NUP188 LMAN1 TUBGCP2 PLOD3 YIPF3 LDHA SLC25A15 TOMM20 AHR SNX4 RRAS2 ECI2 MPC2 RAB14 SRSF10 EEF1E1 NETO2 IKBKE MAP2K7 EVPL ATP5MK NUP43 LSG1 RSL1D1 MFN2 USP22 LYAR WTAP AGPS CYBA TM9SF2 ITPR3 RAN CNBP CAPZA2 TMPO KRI1 PCNA POLD1 CCT8 RIPK1 ABHD16A TMEM33 SFXN1 RUFY1 LUC7L3 PRKRA TINAGL1 POLE SCNN1A NIPSNAP1 NDUFA8 TUBA4A RPL24 EPRS1 NDUFA7 SKP1 POLR1B UNC45A PES1 FLAD1 ARL1 SLC35F2 ZNF143 PRP4K INF2 RBM10 H1-0 RAD51 YWHAZ SMC4 SMC1A TAP1 LCLAT1 SRSF5 MTX3 DPH6 ITPK1 URGCP PPP6C ACOT9 NUP85 ALDH1B1 TOP2B ITM2C CALU KIF14 PSMD2 PCNX3 FUS HTRA2 MEGF6 SMAD5 SPTLC1 DRG1 KIDINS220 TNFRSF10B MAGEB2 GNL2 NFS1 FLII PRPF31 TRAM1 NPM1 ADAM9 COPB1 NDUFB9 ANKRD17 RRS1 HEATR6 SF3B3 TRAFD1 SKIC3 DHX37 AAAS PLPP6 RNASEL CDCP1 TRMT1L CDC42 RPL27A NGDN TRIM28 NIBAN2 FOXRED1 NUP155 EGFR TLE3 PSMD3 TARS1 GNL3L POLR3B ZDHHC17 UQCRC1 CTDSPL2 TMEM186 PEX2 MLH1 XRCC3 BUB3 SSBP1 ACTR1B PPP2R1B ATP5F1A MT-ND2 SPINT1 GIPC1 COXFA4 ZW10 BIRC2 CARS2 APOBEC3C RTRAF TGFBI HACD3 ITCH HADHA PRPF38B CNOT11 RPS20 USP7 MYH9 NDUFV1 XAB2 EBNA1BP2 ALDH3A2 COX11 RPL13 WDR77 UACA TNFRSF6B PSMA6 JUP AQR KIAA2013 ATP5MG SEC61A1 TARDBP CRTAP PUM2 ETV6 AP3M1 RPS7 HES1 NFYB RPS9 LMO7 MMS19 CLOCK TMEM59 RPL29 HOMER3 WASHC4 HNRNPA2B1 CAT IMPDH1 ABCC1 KLF5 GJA1 SLC25A13 ZC3H14 B4GALNT1 H3C15 GNL3 CTNNA2 TTI2 CCDC47 SH3BP4 MPZL2 PTPN13 CHP1 PANK4 ALG8 HSPB1 ARAP3 ITPRIP RNF213 NDUFB5 IK TMX2 CSNK1E TIMMDC1 HNRNPD SLC25A46 PIK3R4 MOV10 SMG9 INTS12 SERPINH1 RPS15A CAND1 POMK LDHB STARD9 FBRSL1 ORMDL3 VPS11 SLC25A24 PRPF8 FRG1 RPS4X ITGA6 OSTC CASC3 GART TCP1 UMPS ABHD12 ST14 VDAC1 CDK5RAP1 ARF6 NMD3 KDELR2 PTOV1 DST HMGA1 DNAAF5 CDS1 LIMD1 RPL31 SEC11A IMMT CAPZB PPP6R2 HNRNPC FAM53C IFI16 PRMT1 PRPF19 ARPC1B GIGYF2 ZNF385A GNB1 ZFR PSMD14 SYNCRIP TOR1AIP2 NDUFS4 LPGAT1 SNRPD3 DHX9 SNW1 TRIM13 SMARCAD1 IDH2 UHRF1 COX15 KNTC1 NOP2 SLFN5 CNOT10 RPL19 TELO2 ERH CSRP2 PIGO LRSAM1 PFKL ADAM8 CUX1 CCDC137 EFTUD2 NCLN MAGEA3 ENG RPL23A FASTKD5 UBR3 IFI44 LY6D KIF22 CNOT12 SLC25A20 DIMT1 ATP1A1 XRN2 AGK FLVCR1 RPN1 ISG15 NLRX1 RPL15 HAX1 MAP3K7 FUBP3 DYNLT1 TAX1BP1 AKAP8 TMA16 ELOC ESF1 STAT3 ELOVL6 USP30 RPS29 DGKE P4HA2 RHEB SCD RBM25 ASNS AP3D1 BTAF1 ELP1 SMYD4 MRPS9 MED16 ATXN2L ANKRD28 NOC2L CASP3 LY6K RPL18A PANX1 NTPCR SLC25A39 WLS AJUBA ERAP2 ACACA PPAN ACAD8 BCLAF1 ZNF185 GPATCH4 ACADM UGT8 ARPC4 TRERF1 ARIH1 SCAMP3 SMN1 SNU13 RAB18 PARP1 MYO1C PUF60 HGS VDAC3 PCBP2 SF3B6 MRPL14 ADGRG1 RPL9 MAP3K5 PHKA2 HSPA5 SLC20A1 RPL7 DOLK TMEM177 ANKRD52 TIMM17B YWHAB TNPO1 TIMP1 RPS6 XRCC6 IPO4 POLR1C SLC39A14 RAP2C CNOT1 PNPLA6 DDX47 PPP1R12A ABCF1 MTCH1 DGKA ZNF609 C3orf38 PRPF6 TAMM41 MT-ND4 MAP7 DHX36 CAPN15 SERBP1 NDUFV2 HS2ST1 FHIP2B NDUFB10 DYNC2I2 RPS14 JAGN1 TARBP1 SLC25A28 SSR1 MTPAP LAMTOR1 PAN3 NUP58 METAP1 DGAT1 DSG2 ILF2 HM13 HSD17B7 SUCLG1 KLHL11 SCO2 CDC45 TMEM39A FDFT1 SERPINB1 TUBA1C TTC17 ACAD10 PRKAG1 POLD3 PCBP1 THOC1 AGPAT2 ELOVL5 DDX10 DNAJC30 WDR75 LIMS1 KARS1 PDXK SLC25A26 MTA2 CUL5 NDUFB4 NDUFA6 EHD4 UTP4 ACTL6A TBCD FPGS TKT COA3 TUFM VPS39 PEX16 STAU1 THADA SLC38A1 CAV1 UQCRQ CLCN7 DOCK5 ACTN4 ARMC6 CLN8 LPCAT1 SRSF6 HLA-E MON2 DDX46 TIMM44 SDAD1 SLC7A11 TECR ARPC2 RNF121 SLC7A5 LMNB1 UTP11 CHPF2 CWC22 FCSK EIF2S2 SLC25A11 PDCD2 NOL6 ALDOA NDUFS1 DYNC1LI1 DNAJB12 HACL2 TMEM41B MRTO4 SACK1D ALG3 CDK2 HSPH1 KRT1 RPL38 EXOSC6 THEM6 IARS1 SSR3 RPL22 KLK6 GPR107 B3GNT3 ERAP1 MINK1 NCSTN MDN1 SNRPA TIMM23 SNRNP70 PPIB CNOT8 SPTLC2 AP2A2 ASCC3 ZC3H4 MBNL2 RPL10A CISD1 MLEC PLRG1 DPH1 MAOA RRP36 TBC1D5 INTS1 PDIA6 ATP5MF APOB PPTC7 FABP5 SLC7A1 LMNA BAG2 TUSC3 ARPC5L DHRS9 PFKM PKM JAK1 ZNF581 TOR1B ERCC2 FBN2 DNAJB6 RFC1 FBLIM1 ABCG2 DHRS3 IGF2BP3 SLC16A1 YTHDF1 NOLC1 RABGGTB INTS9 TBL1XR1 MKI67 XPOT PRIM1 PAICS TP63 NOL7 RINT1 PUM3 LGALS8 ZC3H7A PSMD13 PEX1 POLRMT ZC3H18 RAB13 VRK1 XPO4 STAG2 RAB20 NDUFS7 TOP1 SPOUT1 RACK1 EMG1 PHKG2 RBM15 BAZ1B PTBP1 CCDC9B H1-10 RPL23 CYC1 STK39 NFYC DNAJC11 DECR1 NUP50 TFB1M GLT8D1 DDX60 PRRC2C PLK1 FIS1 RBX1 SOAT1 PGAM5 SLC31A1 FAM120A COX4I1 IMP3 XPO1 IGF2R PSMD5 ARAF NEMP1 NUFIP2 PTPMT1 ETV3 TSR1 FADS1 ELAVL1 PEX3 TPM2 RPS27A RBM7 FHL3 PDLIM5 LASP1 POLR2C GLE1 WDR3 IPO8 UTP15 TSR3 PSIP1 CFL1 PARP4 MYL6B MT-CO3 SLTM MYO18A PIP4P2 CLUH THBS1 PDCD6 ACACB TOP2A ADAM15 CYP2S1 ZNF511 SACK1B MAT2A RUFY2 UQCR10 TUBGCP6 KDM1A PRRC2A ALG2 USP3 CTSB RNF41 PPL CCT7 CTNNB1 INTS5 MOGS SRP14 SMC3 DDX41 SGPL1 CHCHD3 RPL7L1 ZC3HC1 CWF19L2 RAB10 HSPD1 DDX56 RBM14 RPL3 RRM2 AKAP8L MYO1B SLC25A22 DNM2 FARSA FASTKD2 GGCX ATP1B3 ITPRIPL2 NIFK RRN3 GBF1 TRAP1 PDXDC1 TM9SF4 HMGA2 YIPF5 USP36 DOLPP1 DDX17 HSD17B12 DDX20 CDK4 NOL9 C1QBP PPIA NAMPT TRRAP MYOF CAPN2 GPR180 F3 DTL ZMPSTE24 ENTPD6 MTFR1 RPL8 P4HA1 ATP5PO VPS8 NOP10 DECR2 SCAMP4 OTUD4 APRT STX17 VPS52 SUN1 NCDN LSM4 NUP160 SLC25A6 MKRN2 ZWILCH TACSTD2 TPM1 SAMHD1 SMARCA4 NOC4L RPL14 TJP2 POLR2A COIL FHL1 RPS2 EIF3D SRRM1 PARL IKBIP VAT1 MSI2 CDC20 COX18 TONSL MAD1L1 GCN1 SLC35C1 LAMC1 NT5DC2 ALG1 PFAS STRAP MROH1 TGFB1I1 RBM19 CDC40 HNRNPUL1 WDR36 TUBGCP4 FKBP8 ATP2C1 MSMO1 FXR1 SLC25A30 MYL12B ERGIC3 SLC1A3 CCT5 DLG5 RANGAP1 SFPQ HSPB8 SSRP1 SLC30A7 KIAA1671 MCU PHKB RHOG SLC67A1 UBE4A FGFBP1 TMEM63B CDK6 MFN1 SNRPD1 RFC3 SMYD3 ANAPC2 ATAD3A NT5E RNF114 NDUFS2 CERS6 AIMP1 H3-3A NOP14 PSMB5 DDX24 DOCK7 PIGU CLPX SPTBN2 FASTKD1 GFPT1 FANCI MCM4 ORAI1 LPCAT4 PAK1IP1 SLC25A35 ATP5F1B SEH1L ALDH3B1 ANAPC7 BTF3 RPL34 RPL18 LPXN TRIP13 MFAP1 ATP2A2 MCCC1 ANKFY1 SRSF2 FSCN1 ENO1 YBX3 PRSS8 SLX9 DIS3 YBX1 SLC25A40 TM7SF2 DAPK3 PDIA3 SRPK1 SLC2A6 RCL1 TMED10 IMPDH2 RBCK1 CYLD SUCLA2 THOC2 LIG3 SLC25A10 TUBGCP3 PAXBP1 SLC3A2 PCSK9 KEAP1 HIGD1A MACROH2A1 MYL6 SYNE1 NDUFAF6 UGCG MAP2K3 ITPA SACK1A RPL5 TANGO6 RBM22 KIF23 MTAP TYK2 RPL37A PKP4 ACTB ERCC3 EXOSC4 HAS3 N4BP3 RPS8 NKRF FTSJ3 HNRNPF CIRBP RNF31 ECPAS CNOT7 PSMA2 LBR SPECC1L EIF2S1 GPRC5A AGO2 SLC30A5 ESYT2 SLC38A2 LARP4B LPP CDK9 ALYREF TRAF4 DDX54 HADHB PLOD1 ESYT1 SAP18 PMS2 RPS3A EEF2 SRSF9 NDUFA9 RAI14 GSN ATR KIAA1217 RB1 HEATR1 RPF2 RIF1 BUD31 PSMC4 MBOAT1 LAS1L MAD2L1 AHCTF1 RPS25 RBM12B PYCR2 HR FASN HLA-A ERBIN TAPBP AFG2A RIN1 DDX39A SLC2A1 KNOP1 TMEM38B UNC93B1 PEG10 CCT2 SLC71A2 TIMM17A YTHDC1 CMAS EZR MAP2K2 TAF6L RPS5 DNAJA1 RBMX ABCC5 CHID1 ATG9A DEK CLN6 TRAF6 SPINT2 GRWD1 COPB2 COG3 STK17A TFRC CDC5L ERLIN1 HCCS ROMO1 RAB34 GALK1 NPEPPS TAF15 MYBBP1A TNS4 COG1 NBEAL2 NLRP2 MAGEA1 NDUFA11 QSOX2 CTU1 SDCBP NOP58 MAN2A1 EBP NAT14 YWHAQ NR3C1 PLEKHN1 RALY TUBB4B PTK2 PLXNA1 IMP4 GMDS SPNS1 SLC46A1 CHD4 RPS11 HMGN1 CLTB SLC25A4 DDX52 NOL11 TM9SF1 RCE1 MELTF COL17A1 HTT LSM2 UTP6 ARF4 MLF2 ITGB4 NEK7 RPL12 TRIP12 USP39 MRPL37 RAB6A WDR12 ARF5 WWP2 RSU1 TSC2 DDOST GNE RTN4 XRCC1 ESRP1 VPS51 BASP1 LIMK2 RRP8 GLB1L2 UTP14A TMEM14C SLC25A19 PLAA SPTBN1 ODR4 MTX2 YWHAE CDYL ETFA PRMT5 FIP1L1 TRAPPC5 EXOC7 ILF3 CPNE1 RPLP2 STING1 TUBAL3 CPT1A MYO19 ORMDL2 IRAK1 POLDIP3 MTHFD1 MRPL34 EHD1 ARHGEF2 TUBA1B ANKHD1 GLYR1 HDHD5 MICALL2 HACD4 PRAME PPP6R1 TRIM14 SFXN2 POLR2B TMPPE TPP1 SUB1 MBOAT7 RPL6 INTS11 HELLS LMNB2 TUBB3 IPO11 GNPTG TAB1 RDH10 NSA2 CERS2 RAB29 TMEM62 MRPL10 CAD TOMM22 HNRNPA3 MRPL13 NDUFA5 ZNF148 U2AF2 RUVBL1 PSMB2 SPATS2 EIF2B4 ATL2 MCCC2 PABPC1 NUP98 YLPM1 ARCN1 CKAP4 TRIM65 ACLY SLC35B2 MYL3 FLNB GEMIN5 NCBP1 SLC39A6 EXOSC10 HSP90B1 RARS2 G3BP2 EDEM1 PWP1 RRP1B LAMB3 LUZP1 CHERP USP18 GCDH CARD6 MMP1 SPTAN1 P4HB SVIL TNRC6B LRRC59 POMT1 SGSM3 TTC21B SLC1A5 ACTR3 AKAP10 ANKRD22 PUM1 ACOX1 ERGIC2 MYH14 CNOT3 MTCL1 DEF8 CCT6A XRCC4 ERLIN2 ZGPAT RPL35 CHTF18 TBC1D22A MAP7D1 RPS19BP1 RPLP1 CIAO1 ATM SNX33 RSRC2 SFXN4 TMED9 SRSF1 PXDN HNRNPM C1QTNF6 MYH10 SF3A2 PKP3 TFAM LARP4 SLC25A44 TFB2M PLEKHG3 SF1 SMC2 FLOT1 ZFAND3 PSMD8 C17orf75 SUCLG2 RETSAT CTSC PPAT KTN1 PIGQ GSTP1 TES TMEM126A SLC16A3 EIF2B2 MUL1 JAG1 PHLDB2 MRI1 RAF1 MRPL41 EEF1D MED23 CCDC86 KIF1C C6orf89 TMOD3 G3BP1 ALDH1A3 ECI1 ABCB7 DKC1 PCMT1 SLC9A1 FMR1 NDUFA12 PCCB ADNP DERL1 TMC6 MELK CGAS NUP133 ASS1 TRIM56 BOP1 MTOR CYP51A1 ANKRD27 IGF2BP1 VAPA RPF1 DHCR24 TMEM164 RANBP6 ALPP MAGED2 NACA MTFP1 RAD51C RARS1 LRRFIP2 CIAO2B CCAR2 ZDHHC13 CBX3 DNAJB14 LRP10 LAMA3 EIF3F HMGCR SLC25A12 CUL4A ALDH18A1 EI24 CHEK1 RPL4 MGST3 MDC1 ZC3HAV1 PSMB4 DDX50 CAVIN1 AFF4 AATF AP1G1 MYO5A TOMM40 WASHC5 LRRC8A FADS3 SEC61B TMTC3 TPX2 RPS17 PYCR3 MACC1 RCN1 PPP1CC POP1 IPO7 SACS PLXNB2 CEACAM6 SNRNP200 NIP7 PI4KA RHBDD2 RRP1 RNPS1 SMNDC1 LAMP1 CDC42EP1 ARFGEF1 EEF1G DPM1 XIAP HSD17B11 SPECC1 POLR2H KDELR1 SEC13 AHNAK RNF7 C1orf35 SART1 DHRS7B FAF2 TMEM63A NCOA4 PRKDC MRPL11 CFAP20 H4C1 STT3B DCP1A DHCR7 HSP90AA1 DHX15 COX20 PURA PDCD11 APOL2 SDF4 NUP214 YIPF6 SNRPB2 SNRPE NDUFA13 ALDH3A1 ATP6V0A1 XPO6 EXOC3 ELOB PHKA1 EIF4A1 MPV17 HNRNPAB IGF2BP2 ABCD3 POLR1A HP1BP3 FAU SQSTM1 SLC25A3 HLA-C IDH3B RPTOR FTSJ1 MISP DDX5 SDHA PRPF3 ZFP36L2 PFKP LATS1 TRAF2 CST3 DNAJC16 GPD2 DNPEP HNRNPH1 TRABD ORC3 PCID2 ECHDC1 COQ5 TMEM223 TMEM184B IQGAP3 VPS18 DERL2 IPO5 TMCO1 THRAP3 CTTN ANKRD50 SELENOI RRBP1 RPL28 LAD1 ELOVL1 COX6C EIF2B3 RPA3 IDH3A PEX6 PHLDA2 ABCE1 H3-7 PRKD2 AP2A1 SLC5A6 U2AF1 TMEM208 TPI1 NAPRT PEDS1 ICMT LRWD1 TMEM87A HNRNPR OXA1L SMCHD1 COPA DAP3 NUP107 MT-CO2 DMAC2 TMEM101 MYL12A MRPL16 EXOC8 RPS18 PLEKHA7 PON2 DPY19L1 ACIN1 ALPG UBTF SCFD2 MCM5 TEX10 RAB31 TRA2B LUC7L2 HYOU1 ATXN10 MOCS3 CNIH4 APH1A GTF2H1 RPL11 UQCRC2 MPDU1 RAC2 ADIPOR1 CLPTM1L RAE1 MTO1 COG7 UTP3 SNTB2 SNRNP40 CHCHD6 CSNK2A2 TPM4 MT-ND1 RPL17 PC HEATR3 SYNE2 GANAB BYSL PSMC5 RBM27 LMF2 FIRRM AGPAT5 HNRNPU URB2 PREB WDR46 TNRC6A ITGA2 ELP3 RAB5C MSH2 ERGIC1 XRCC5 EPHA2 CTSH NOP9 PARP9 AP5B1 LIG4 PDZD11 MFSD1 SPCS2 GOT2 STAT1 ATP5PD HSPG2 CIP2A CAPN1 PIGT RNF126 MRPL54 UBE3C RAB25 TBL3 MROH6 EXT2 DNAJC10 NOB1 SUN2 FRMD6 CTPS1 NUP153 QPCTL SUMO1 SLC37A2 CNOT9 HIRIP3 PHGDH SCEL TMEM70 TMEM68 CTU2 NDUFS3 TTN PFN1 PSMB1 RRP15 HLTF NCOA5 PRDX1 SRSF7 NDUFS8 BRIX1 PIGM TRIM29 FXR2 SMG7 APOOL ADAR OTULINL UBA5 ISY1 IL1RAP PISD SERPINB6 RACGAP1 DHX30 NDC1 PIGS BCAS2 ATP6V0D1 SKIC2 SURF4 AP1M2 MST1R RPS15 RCC1 DCTN4 SLFN13 ZFPL1 ANAPC5 SRRM2 TP53 RICTOR RCHY1 ZNF326 INCENP MVP EIF6 YME1L1 DTX3L TASOR PML SCAMP2 TNPO3 CDC73 PELO ATP6V1H MRPL24 AIFM1 TIMM50 FASTKD3 HOOK2 LCP1 FASTKD4 LRRC42 NOL10 AP2B1 BANF1 DNAJC9 RHOF CARD19 LDLR EIF3L TRPC4AP VWA8 PGAP4 ZDHHC5 GAK ACTR2 TRIM25 RPS19 PKP2 PRPF40A PRPF4 DDX51 TRA2A TRIM5 NUMA1 TOMM70 TREX1 CHAMP1 ATP5F1C ACTG1 TMEM106B MPHOSPH10 KPNB1 SRPRA RCN2 DDX49 PRDX3 PHB1 MARK2 DERA INTS7 PPP6R3 GUSB SLC33A2 SRPRB CAPRIN1 ATAD3B SPATS2L NUBPL PELP1 PYGB PSMB8 DDX27 MYO6 PPP2R1A AURKB COQ8A MTDH PDLIM7 ZC3H15 ATXN2 DBN1 PPP1CA GOLT1B RPAP1 LACTB PPP1R13L MTREX CIT DIDO1 MAGEA6 TSPO ALDH16A1 RAB1A RPL21 LIMA1 THOC6 PAN2 TMEM126B PLEKHA5 MYO10 ITPRID2 RPS6KA4 UBR5 SHROOM3 COPE MID1 COX7A2L UCK2 HEATR5B RBBP4 ACAD9 NEK6 NPRL3 KRTCAP2 AUP1 TIMM21 NUP205 CYBC1 HNRNPH2 ORC4 LSR TUBGCP5 RIPK4 CANX TSLIG3A ASPH GAR1 SACM1L CSRP1 SNRPA1 FNDC3B SACK1H TCF12 UBR4 DAD1 SQLE ABCF3 HAUS6 ACTR1A MAN1B1 KPNA2 TMEM39B NR2F2 SF3B1 ERMP1 NCKAP1 DNTTIP2 PIGK MYO1D SLC33A1 COPZ1 H1-5 FBXL3 BAG3 NOM1 TMEM11 U2SURP AGPAT3 GPAA1 SNRPF SRRT TMEM147 RHOT1 EMD YIF1A NOP53 WBP11 ERF RPL36A FANCD2 WDR43 NIPA1 INTS6 LRRC38 HACD2 JMJD8 CDIPT TRIM59 OGFOD3 CSNK1A1 TRIM38 TOR4A LAMC2 SEC16A RBM34 SDC4 APLP2 NIPSNAP2 PLD3 TNFAIP3 RFT1 SQOR FTH1 NHP2 TRIM27 UBE3B SKP2 INTS3 AP2M1 UBAP2L WDR74 RPL32 NUP93 CD2BP2 TRIM8 CDC42BPG AARS2 CEPT1 DCAF1 FN3KRP TFIP11 EOGT SUPT16H EIF4A3 CRTC2 EED GALNT3 TFG ATL3 FAM20B TRAF7 OAS2 TMEM165 RER1 FOXRED2 CKAP2 RAB8A LAMB2 S100A6 GRSF1 USP34 APP NRG1 AGL CMIP PSMA5 FDPS SYPL1 ITGA3 CIZ1 GPN3 DYNC1H1 ZNF638 RTEL1 VDAC2 SSH1 PPP1CB RAD21 KRT18 RRP12 TUBB6 DCAF13 MT-CO1 CMTR2 EIF3E TARS2 NDFIP1 URB1 PXN UPP1 HNRNPA0 LPCAT3 KCTD3 EXOC2 SKIC8 MAK16 ZDHHC21 RUSF1 SRSF3 VMP1 RPS27 MBOAT2 ARPC3 NUP37 HELZ CDC16 MAPKAP1 CTNND1 SLC30A6 WDR81 PWP2 PNN RAB32 DDX21 EWSR1 TMEM201 TAP2 RBMS2 CLTA CCT4 PLCD3 CHLSN HDAC2 WDFY3 ITM2B PHIP DDX31 NAT10 PDS5A PHB2 TMEM161A TUBB PRORP FOXK1 EDC4 EP300 NME3 MBNL1 PABPC4 HSDL1 ZFP91 MICOS13 PNO1 SLC25A1 TMEM97 COX7A2 EMC1 HDGFL2 CDS2 ZC3H7B ABCF2 PDS5B RECQL CBLC PABPN1 KCNN4 IPO13 RBM8A METTL15
